Gene lists read by software from the paper's tables and supplementary files (Rummagene). Names were converted to human gene symbols, whatever the organism studied; row order is not kept.

Genes (1919): A1CF A4GALT ABCA1 ABCA10 ABCA6 ABCA8 ABCB11 ABCB4 ABCB6 ABCB8 ABCB9 ABCC6 ABCG4 ABCG5 ABCG8 ABHD15 ABLIM3 ABO ABRAXAS2 ABTB1 ACACB ACAD11 ACADM ACD ACE ACHE ACKR5 ACOT11 ACOT2 ACOXL ACP1 ACP2 ACSL1 ACSL5 ACSM5 ACSS1 ACSS2 ACVR1C ACVR2B ADAM10 ADAM15 ADAM21 ADAM30 ADAR ADARB1 ADCK1 ADCY5 ADGRF3 ADGRG7 ADGRL4 ADGRV1 ADH1B ADH1C ADH4 ADH5 ADH7 ADM ADO ADRB1 AFF1 AFF3 AFM AFP AGAP1 AGAP3 AGBL2 AGMAT AGPAT2 AGPAT3 AGPAT5 AGRN AGXT AHSG AIMP1 AKIRIN1 AKNA AKR1A1 AKR1C3 AKR1C4 AKT1 AKT2 ALB ALDH18A1 ALDH1A2 ALDH1L1 ALG10B ALMS1 ALPK2 AMBRA1 AMHR2 AMIGO1 AMIGO2 AMPD3 AMZ1 ANAPC1 ANGPTL4 ANGPTL8 ANKDD1B ANKH ANKRD10 ANKRD28 ANKRD31 ANKRD53 ANKRD55 ANLN ANXA11 ANXA4 ANXA9 AOC1 AP1G1 APC APIP APOA1 APOA4 APOA5 APOB APOBR APOC1 APOC4 APOE APOH AQP10 AQP9 ARAP1 ARFGAP2 ARFGEF2 ARG1 ARHGAP10 ARHGAP15 ARHGEF18 ARHGEF28 ARHGEF3 ARHGEF40 ARID1A ARID4A ARID5B ARIH2 ARK2N ARL14EP ARL15 ARMC2 ARMC7 ARNT ARPC1A ARPC1B ARPC2 ARPC5 ARRDC2 ASAP3 ASCC2 ASGR1 ASGR2 ASH1L ASIP ASPG ASPSCR1 ASTN2 ASXL2 ASXL3 ATG16L2 ATG2A ATG4B ATMIN ATP1B1 ATP1B2 ATP4A ATP5PO ATP6V0A1 ATP6V1B1 ATP8B1 ATXN2 AUH AUTS2 AXL AZIN1 BACE1 BAD BAG3 BAIAP2L1 BANK1 BANP BAZ2A BBS1 BCAP29 BCAR1 BCAS3 BCAS4 BCAT1 BCAT2 BCL11A BCL2 BCL2L11 BCL2L13 BCL2L14 BCL7A BCL9L BDNF BEND3 BEND7 BICRAL BIRC6 BLK BLMH BMAL1 BMF BMP5 BMP7 BMP8A BMPR2 BNC2 BOLA1 BPTF BRAP BRCA1 BRCA2 BRD3 BRI3 BRMS1 BRWD1 BTAF1 BTD BTNL9 C10orf62 C11orf86 C16orf96 C17orf58 C1S C1orf167 C20orf173 C4BPB C4orf36 C5orf34 C9 CAB39L CABCOCO1 CABP7 CACNA1H CACNA1S CACNA2D1 CADM2 CADPS CALCOCO2 CAMK2B CAMKMT CAMKV CAND1 CAND2 CAPN1 CAPZA2 CARMIL3 CASP6 CASP8 CASR CASTOR2 CASZ1 CATSPERG CAVIN1 CBFA2T3 CBL CBR3 CBS CBY1 CCAR2 CCBE1 CCDC12 CCDC137 CCDC148 CCDC157 CCDC17 CCDC18 CCDC33 CCDC57 CCDC66 CCDC92 CCN4 CCND2 CCND3 CCNF CCNT2 CCS CCSER1 CD163 CD163L1 CD164L2 CD19 CD248 CD300LF CD300LG CD33 CD44 CD68 CDA CDC14A CDC20 CDC42SE2 CDH13 CDH15 CDHR4 CDK2AP1 CDK5RAP1 CDK6 CDKAL1 CDKN1A CDKN1B CDKN2C CEBPA CELF1 CELSR2 CEMIP CENPP CENPW CEP112 CEP120 CEP164 CEP55 CEP68 CEP70 CEP89 CERS2 CES2 CES4A CETP CFAP251 CFAP65 CFDP1 CFH CFHR2 CFL1 CFL2 CFTR CHAT CHD2 CHD9 CHLSN CHMP1A CHN2 CHRNA4 CHUK CIBAR2 CIMIP6 CIT CKMT2 CLEC4M CLPTM1 CLPX CLTCL1 CMIP CMTM4 CMTM6 CNOT12 CNPY3 COBLL1 COL18A1 COL25A1 COL4A2 COL7A1 COLEC11 COLQ COPB1 COPG1 COQ10A COQ10B CORO1C CORO7-PAM16 COX19 CP CPD CPEB2 CPEB3 CPEB4 CPED1 CPNE1 CPNE4 CPS1 CPSF6 CPT1A CPT1B CR1 CRAT CREB3L3 CRHR2 CRIP3 CRTAC1 CRTC1 CRTC2 CRX CRY1 CSAD CSF1 CSNK1G1 CSNK1G3 CSPG5 CSRNP1 CTDNEP1 CTDSP1 CTNNA2 CTRB1 CTRB2 CTRL CTSB CTSF CTSS CTSW CUX1 CUX2 CYP11B2 CYP19A1 CYP1A2 CYP24A1 CYP26A1 CYP26C1 CYP27A1 CYP2A6 CYP2C19 CYP2W1 CYP4F2 CYP7A1 CYTH1 DACH1 DAGLB DALRD3 DAND5 DBT DCAF12 DCAF4 DCAF5 DCDC2 DCHS2 DCUN1D5 DDB2 DDIT4 DDTL DDX1 DDX17 DDX19B DDX28 DDX56 DEFB136 DENND2D DEPDC5 DGAT2 DGKB DGKG DGKQ DGKZ DHRS1 DHRS9 DHX38 DIP2B DIXDC1 DLD DLG1 DLG4 DLG5 DLK1 DLST DMGDH DMRT2 DMTN DNAAF10 DNAH1 DNAH10 DNAH11 DNAI4 DNAJA3 DNAJB8 DNAJC1 DNAJC13 DNAJC8 DNM3 DNMT3B DOC2A DOCK6 DOCK7 DOK2 DOK7 DOP1B DPEP1 DPH6 DPP3 DPYD DR1 DRC3 DRD2 DSTYK DUS2 DYM DYNC1LI1 DYNLT2B E2F2 E2F3 EBF1 EEFSEC EEPD1 EFHD1 EFNB3 EIF1AD EIF2AK4 EIF2B4 EIF2S2 EIF4A1 EIF4E EIF4E3 EIF5A2 ELF1 ELL ELL2 ELOC ELOVL6 EMB EMCN EML4 ENG ENO1 ENSA ENTPD6 ENTPD8 EPB41L5 ERBB2 ERBB3 ERBB4 ERGIC3 ERLIN1 ESCO1 ESPL1 ESR1 ESS2 ETV5 EVI2A EVI5L EXOC3L4 EXOC6 EYA2 EYA4 F12 F2 FADS2 FAF1 FAM111A FAM114A2 FAM117A FAM117B FAM13A FAM161B FAM167A FAM177B FAM234A FAM47E FAM53B FANCA FARP2 FBLN7 FBRSL1 FBXL17 FBXL20 FBXL22 FBXO22 FBXO39 FBXO40 FBXO9 FCGR2B FCGR3B FCGRT FCHO2 FDFT1 FDXACB1 FFAR4 FGB FGD5 FGF21 FGF5 FGFR1 FHIP2B FIZ1 FKBP4 FLACC1 FLI1 FLT3 FMO3 FNBP4 FNDC3A FNIP1 FOLH1 FOXA2 FOXN3 FOXO3 FOXP1 FOXP4 FPR3 FRK FRMD5 FRMPD1 FTO FUCA1 FURIN FUT1 FUT2 FXR2 FXYD1 FXYD5 FZD9 FZR1 GAB2 GABARAP GADD45G GADL1 GAL3ST3 GALK1 GALNT16 GALNT2 GALNT4 GALR1 GANC GAS6 GATA4 GATM GBE1 GCAT GCDH GCH1 GCK GCKR GCM1 GCNT2 GFI1 GFI1B GGA3 GGT1 GIGYF1 GIMAP7 GIP GIPR GIT1 GJC1 GLDC GLI1 GLIS3 GLMN GLP1R GLP2R GLS GLS2 GLTPD2 GLUD1 GMCL2 GNAI1 GNAS GNB1 GNG12 GNL3 GOLPH3L GOLT1B GOSR2 GOT2 GP6 GPAM GPBP1L1 GPCPD1 GPER1 GPHRA GPIHBP1 GPN2 GPR146 GPR180 GPR61 GPR75-ASB3 GPRC5B GPSM1 GPT GRAMD1A GRB10 GRB2 GRIA1 GRK4 GRK5 GSDMA GSDMB GSTA1 GSTA2 GSTM1 GSTT2 GSTT2B GTF2H1 GTF2H3 GTF2I GTF2IRD1 GTF3C6 GUSB GYPB GYS2 H2AZ2 H2BC18 HABP4 HAL HAT1 HAUS8 HAVCR1 HAX1 HBG2 HBP1 HBS1L HCAR1 HCAR2 HCAR3 HDAC5 HDAC7 HDDC3 HDGF HDGFL2 HDHD5 HDLBP HELZ HELZ2 HEPACAM2 HERC1 HERC3 HERC4 HERPUD2 HES4 HEXIM2 HGFAC HHEX HHIP HIBADH HIC1 HINFP HIRIP3 HIVEP1 HK1 HKDC1 HLF HLTF HLX HM13 HMGA2 HMGCR HMGN1 HNF1A HNF1B HNF4A HNRNPUL1 HOGA1 HOMEZ HORMAD1 HOXA13 HOXC4 HOXC6 HOXD10 HOXD11 HP HP1BP3 HPD HPN HPR HPS5 HPX HRG HS6ST1 HSD17B12 HSD17B13 HSD17B14 HSD17B4 HSPA4 HSPA4L HSPA6 HSPB2 HSPB9 HTR4 HYOU1 ICA1L ID1 IDH2 IFI30 IFT38 IGF1R IGF2 IGF2BP2 IGF2R IGFBP7 IGHMBP2 IHO1 IKBKE IKZF1 IKZF2 IL1RN IL33R IL6R IMPA2 INHBC INHBE INO80 INPP4B INPP5A INPP5E INS INS-IGF2 INSIG2 INSR IQCB1 IQCN IQGAP2 IRAG1 IRF2BP1 IRF2BPL IRF5 ISYNA1 ITCH ITGA1 ITGA10 ITGAM ITGB3 ITGB6 ITIH3 ITIH4 ITIH5 ITPK1 ITPR1 ITPR2 JADE2 JARID2 JAZF1 JMJD1C JMY JOSD1 KALRN KANK2 KANSL1 KCNB2 KCNC4 KCND3 KCNH2 KCNJ11 KCNJ13 KCNK16 KCNK17 KCNK3 KCNK5 KCNQ1 KCNT2 KCTD19 KDELR3 KDM2B KDM4B KDM5A KGD4 KIAA1614 KIF20B KIF27 KIF3B KIF9 KIRREL3 KIT KLB KLF1 KLF14 KLHDC7A KLHL42 KLHL8 KMT2A KMT5A KNG1 KNL1 KPNA2 KPNA3 KPNA4 KRAS L3MBTL1 L3MBTL3 LAG3 LAMA3 LAMA5 LAMC1 LANCL1 LARP1B LARP4B LCAT LCORL LCT LDHA LDHB LDLR LEPR LEPROT LETM1 LGR6 LHCGR LILRA3 LILRB5 LIMA1 LIME1 LIN54 LIPA LIPC LIPG LLGL1 LMAN1L LMF1 LMO1 LMOD1 LONRF2 LPA LPAR5 LPIN2 LPL LRCH4 LRP2 LRP4 LRPPRC LRRC25 LRRC41 LRRC55 LRRFIP2 LRRN2 LRRTM4 LTA4H LTBP3 LTBR LUC7L2 LY6H LY75-CD302 LYZ M6PR MACF1 MADD MAFB MAFF MAML3 MAMSTR MANBA MANEA MAP1A MAP1LC3A MAP2K2 MAP2K4 MAP2K7 MAP3K1 MAP3K10 MAP3K12 MAP3K3 MAP3K5 MAP4K5 MAPK3 MAPKAP1 MAPT MARK1 MARK3 MARVELD3 MAST3 MBNL1 MBOAT7 MC4R MCC MCL1 MCM6 MCM7 MCUB ME1 MECOM MED23 MED24 MED27 MED4 MED9 MEGF9 MERTK MET METTL21A MFSD2A MGA MGAT5 MGMT MGRN1 MIA2 MIA3 MICAL3 MIDEAS MINDY1 MIPEP MIPOL1 MKRN2 MKRN2OS MLF2 MLLT10 MLX MLXIP MLXIPL MMAB MMS22L MNMIP1 MOGAT2 MOK MON2 MORN1 MPC1 MPDU1 MPHOSPH9 MPI MPP3 MPP4 MPPED2 MPV17L2 MRAS MRC1 MRTFA MS4A14 MS4A4A MS4A6A MS4A7 MSL2 MSR1 MSRA MST1R MTA3 MTCH2 MTHFR MTMR3 MTNR1B MTRFR MTTP MTX1 MUC3A MVK MYBPC3 MYH7B MYLIP MYO15A MYO1C MYO1H MYO9B MYOF MYORG MYPN MYPOP MYRF N4BP2L1 N4BP2L2 NADK NADK2 NAGS NAT2 NBEAL1 NBEAL2 NCAN NCAPG NCOA2 NCOA3 NCOA4 NCOA5 NCOR1 NCOR2 NDRG2 NDUFAF1 NDUFAF2 NEB NEGR1 NEIL2 NEMP1 NEO1 NEURL4 NEXN NF1 NFAT5 NFATC1 NFE2L1 NFE2L2 NFIA NFKB1 NFU1 NIBAN1 NID2 NIM1K NINJ1 NIPAL1 NIPBL NIPSNAP2 NISCH NLGN1 NLRC5 NLRP3 NME7 NNT NOCT NOD1 NOL4 NOLC1 NOP14 NOP2 NOP58 NOSTRIN NPC1 NPC1L1 NPEPPS NPHS1 NPHS2 NPR1 NR0B2 NR1H3 NR1H4 NR1I2 NR1I3 NR3C1 NR5A2 NRBF2 NRG1 NRIP1 NRN1L NRP1 NRXN1 NRXN3 NSD1 NSMCE2 NTAN1 NUCKS1 NUDC NUP133 NUP37 NVL NYNRIN OBSCN OGA OGDH OR10AD1 OR10V1 OR2AE1 OR5B2 OR5D13 OR5L1 OR5T2 OR9G1 ORC4 ORM1 OSGIN1 OTUD7B OTULINL OVOL1 P2RY2 P4HA3 PACS1 PAH PAK2 PALM3 PAQR6 PAQR7 PAQR9 PARP10 PATJ PBRM1 PBX3 PBX4 PCCB PCDH17 PCDHGA8 PCDHGB7 PCDHGC5 PCIF1 PCK1 PCK2 PCNX1 PCNX3 PCSK1 PCSK6 PCSK7 PCSK9 PCYT1A PDCD7 PDE1A PDE1C PDE3A PDE3B PDE4C PDE7A PDF PDGFC PDILT PDK1 PDK2 PDK4 PDLIM4 PDPR PDS5B PDX1 PELI2 PELO PEMT PEPD PERM1 PEX14 PEX2 PEX6 PFKFB2 PFKFB3 PFKL PFKM PFKP PGA3 PGM2L1 PGS1 PHACTR1 PHC1 PHETA2 PHF11 PHF13 PHF20 PHGDH PHIP PHKB PHLDB1 PHTF2 PIAS1 PIAS4 PID1 PIEZO1 PIK3C2A PIK3IP1 PIK3R3 PILRB PIM3 PINX1 PIP4K2B PIP5K1B PITPNC1 PITPNM2 PITX3 PKD1 PKD1L2 PKD2L1 PKDREJ PKHD1 PKLR PKN3 PLA2G12A PLA2G12B PLA2G6 PLA2R1 PLAG1 PLAUR PLCB1 PLCB3 PLCD3 PLCE1 PLCG1 PLEC PLEKHG7 PLEKHM1 PLEKHM2 PLG PLPPR3 PLRG1 PLTP PLXND1 PMF1-BGLAP PMFBP1 PNLIPRP2 PNPLA2 PNPLA3 PNPLA7 PNPO POC1A POC5 POLR2A POLR2D POLR3H POM121C PON1 PON2 PON3 POP7 POR POU2AF1 PPARA PPARG PPCDC PPDPFL PPFIA2 PPIF PPM1J PPM1K PPP1R16A PPP1R2B PPP1R3A PPP2R1B PPP2R3A PPP2R5A PPP4R4 PPP5C PPP6R2 PPTC7 PRDM16 PRELID1 PRICKLE4 PRKAG2 PRKAG3 PRKCE PRKCZ PRKN PRMT6 PRODH PRPSAP2 PRR35 PRR5L PRRC2C PRRG2 PRUNE1 PSCA PSD4 PSEN1 PSMA1 PSMA3 PSMD3 PSMG1 PTCRA PTGER3 PTGR2 PTK2 PTMA PTMS PTPMT1 PTPN3 PTPRJ PTPRR PTTG1IP PUM2 PURG PVRIG PXK PYGB PYGM PYY QRICH2 QSER1 QSOX2 R3HDM2 RAB11B RAB27A RAB31 RAB3GAP1 RAB5B RABGAP1L RAI1 RAPGEF3 RAPGEFL1 RARB RASA2 RASA3 RASIP1 RAVER1 RAVER2 RBBP5 RBFOX1 RBM45 RBM47 RBM6 RBMS1 RBMS2 RBPJ RBPMS RCL1 RCN3 REG4 RELA RELB RER1 RERG REV3L RFLNA RFX4 RFX6 RGL1 RGS12 RGS17 RHCE RHOA RHOBTB2 RIC8A RIC8B RIN1 RIN3 RIT2 RMC1 RMDN1 RMDN3 RMI1 RNASE7 RNF115 RNF123 RNF141 RNF144A RNF144B RNF145 RNF150 RNF168 RNF185 RNF212B RNF215 RNF223 RNLS RORA RORC RP1L1 RPA2 RPAIN RPN1 RPS11 RPS6KA1 RPS6KB1 RPS6KL1 RRAGC RRAGD RRAS2 RRBP1 RREB1 RSPO3 RSRP1 RTEL1 RTKN2 RUNX1 RUNX3 S1PR2 SAA4 SAAL1 SACK1F SACS SALL1 SAMD4A SAPCD2 SARM1 SART1 SASS6 SAT2 SBF2 SBNO1 SBNO2 SCAF1 SCAF11 SCAF4 SCAMP2 SCAMP5 SCARB1 SDCCAG8 SDF2L1 SDR9C7 SEC11A SEC14L3 SEC14L4 SEC14L6 SEC16A SEC16B SELENOI SEMA6D SENP2 SENP7 SERPINA1 SERPINA5 SERPINA6 SERTAD2 SESN1 SESN2 SETD2 SETDB1 SFI1 SFXN1 SGCD SGK1 SGK2 SGMS1 SGTA SH2B1 SH2B3 SH3BP1 SH3YL1 SHBG SHC1 SHISA4 SHLD1 SHLD2 SHROOM3 SIDT2 SIGIRR SIGLEC1 SIK3 SIPA1 SIRPA SKAP1 SKI SKP2 SLC12A2 SLC12A8 SLC13A3 SLC13A5 SLC15A2 SLC16A10 SLC16A11 SLC16A3 SLC16A7 SLC16A9 SLC17A8 SLC19A1 SLC19A2 SLC19A3 SLC1A4 SLC22A1 SLC22A2 SLC22A3 SLC22A4 SLC22A5 SLC22A7 SLC24A3 SLC25A17 SLC25A19 SLC25A29 SLC25A30 SLC25A37 SLC25A45 SLC25A47 SLC2A2 SLC2A4 SLC2A4RG SLC30A10 SLC30A2 SLC30A8 SLC33A1 SLC34A1 SLC34A3 SLC35B1 SLC35D2 SLC36A2 SLC38A4 SLC39A4 SLC39A8 SLC43A1 SLC43A2 SLC43A3 SLC45A3 SLC46A1 SLC47A1 SLC4A1 SLC4A10 SLC5A1 SLC5A10 SLC67A1 SLC6A13 SLC6A18 SLC6A4 SLC6A9 SLC7A11 SLC7A2 SLC7A5 SLC7A6 SLC7A7 SLC7A9 SLC9A4 SLC9B1 SLCO1A2 SLCO1B1 SMAD1 SMAD3 SMAD7 SMC4 SMCR8 SMG5 SMG6 SMIM14 SMPD3 SNAPC4 SND1 SNN SNX10 SNX11 SNX13 SNX32 SNX4 SNX8 SOAT2 SORT1 SOS2 SOX5 SOX6 SOX7 SP1 SP3 SP4 SP5 SP8 SPATA20 SPATA21 SPC24 SPEG SPG7 SPON1 SPPL2C SPRING1 SPRN SPTBN1 SPTBN5 SPTY2D1 SPX SREBF1 SRP14 SSBP4 SSC4D SSH2 SSR1 ST3GAL4 ST3GAL6 ST8SIA3 STAB1 STAC3 STAG1 STAP2 STARD10 STARD3 STARD3NL STARD9 STAT1 STAT5B STC1 STK36 STMN3 STON1-GTF2A1L STON2 STRADB STRN STYXL1 SUCLG2 SUFU SULF2 SULT2A1 SUN2 SUOX SV2A SVEP1 SWAP70 SYN2 SYVN1 TAF4 TAFA2 TAL1 TANGO6 TAOK2 TARS2 TASOR TBC1D13 TBC1D17 TBC1D2B TBC1D4 TBL1XR1 TBL2 TCEA2 TCEA3 TCF20 TCF4 TCF7L2 TCIRG1 TDRD15 TECPR1 TECTB TENT5C TERT TESC TET2 TEX35 TF TFAP2B TFEB TFPI TFR2 TGDS TGM2 TGOLN2 TH THADA THAP9 THBS3 THOP1 THPO THRB TIMD4 TLCD2 TLCD3B TM4SF5 TM6SF2 TM9SF4 TMBIM1 TMC4 TMC6 TMCC2 TMED4 TMED5 TMEM101 TMEM106B TMEM11 TMEM116 TMEM121 TMEM147 TMEM151A TMEM161A TMEM163 TMEM165 TMEM171 TMEM175 TMEM176A TMEM176B TMEM212 TMEM233 TMEM236 TMEM25 TMEM266 TMEM52 TMEM70 TMEM87B TMIGD1 TMPRSS11E TMPRSS6 TNFAIP6 TNFAIP8 TNFRSF13B TNFRSF6B TNFSF10 TNFSF12-TNFSF13 TNFSF13 TNFSF13B TNK2 TNKS2 TNPO1 TNRC6A TNRC6B TNS1 TOMM40 TOP1 TOP3A TP53 TP53BP1 TP53INP1 TP53INP2 TPH1 TPK1 TPM1 TPM3 TPPP TPX2 TRAF3 TRAFD1 TRANK1 TRHR TRIB1 TRIM2 TRIM22 TRIM46 TRIM48 TRIM5 TRIM58 TRIM6-TRIM34 TRIM7 TRIT1 TRMT10A TRMT10B TRPC4AP TRPS1 TSC22D2 TSEN2 TSPAN9 TTBK2 TTC19 TTC28 TTC39B TTN TUBD1 TVP23B TXNDC11 TXNIP TXNL4B TYK2 UAP1L1 UBA7 UBALD2 UBAP1 UBASH3B UBC UBE2D3 UBE2K UBE2L3 UBE2L5 UBE2Q2 UBE2Z UBE3B UBE3C UBE4A UBP1 UBXN2B UBXN7 UCP3 UFSP1 UGT1A4 UGT1A6 UGT2B15 UGT2B17 UGT3A1 UHRF1 ULK4 UMOD UNC13D UNK UPK1A UQCC1 USO1 USP1 USP12 USP3 USP34 USP35 USP38 USP4 USP50 UVRAG VCAN VDR VEGFA VEGFB VKORC1 VKORC1L1 VLDLR VMP1 VPS11 VPS13D VPS53 VTI1A VTN VWA8 WBP1L WBP2 WBP2NL WDR25 WDR72 WDR73 WDR81 WDR87 WDR90 WFDC10A WFDC9 WHAMM WHRN WIPI1 WNT2 WNT6 WNT8B WRN WSB1 WSCD2 WWP2 XIRP1 XPO1 XRN1 YDJC YEATS4 YIPF4 YKT6 YLPM1 YOD1 YWHAB YY1 ZAN ZBTB38 ZBTB46 ZBTB7A ZBTB7B ZC3H12C ZC3H4 ZC3HC1 ZCCHC2 ZCCHC24 ZCCHC4 ZCCHC8 ZDHHC18 ZDHHC5 ZFAND2A ZFAT ZFHX3 ZFP30 ZFP36L1 ZFP36L2 ZFPM1 ZFPM2 ZFYVE1 ZGPAT ZHX3 ZKSCAN5 ZMIZ1 ZMIZ2 ZNF142 ZNF251 ZNF280D ZNF318 ZNF329 ZNF362 ZNF366 ZNF367 ZNF408 ZNF436 ZNF500 ZNF507 ZNF512B ZNF554 ZNF571 ZNF579 ZNF609 ZNF641 ZNF646 ZNF69 ZNF789 ZNF800 ZNF839 ZNF865 ZNHIT3 ZNRF3 ZPBP2 ZPR1 ZSCAN25 ZSCAN29 ZSWIM7
Column: 41588_2025_2355_MOESM4_ESM.xlsx-ST5-Unnamed_35

Genes (117): ABO ACADM ACP1 AMBP ANGPTL1 ANGPTL3 ANGPTL4 ANXA4 APOB APOH ARPC1B ASGR1 BET1L BLVRB BTNL9 C1R C4BPA CBR3 CD163 CD33 CD68 CFL2 CHRDL1 COL18A1 COLEC11 CPNE1 CRAT CTSB CTSS DARS1 DLD DLK1 DNAJB4 DPEP1 DPEP2 EIF4E2 ENTPD1 EPHA2 ESS2 F2 FASN FCN3 FGFR1 FOXO3 GAS6 GCH1 GCKR GLTPD2 GNMT GP6 GPX1 GSS GSTA1 HDGF HGFAC HHIP HNRNPAB HP HRG IFIT3 IL1RN IL33R IL6R INHBB IRAG1 ISLR2 ITIH1 KNG1 LAG3 LILRA3 LILRA5 LILRB5 LRP4 LY75 MANEA MCL1 MSR1 NADK NFU1 NPPA NRXN3 NUDT2 PACSIN3 PCOLCE PCOLCE2 PCSK1 PCSK9 PDK1 PFKM PKLR PLCG1 PLG PLTP PNLIPRP2 PSMD9 RRAS2 RSPO3 SAA4 SERPINA1 SERPINA5 SERPINF2 SHBG SPATA20 ST3GAL6 STAU1 TF TIMD4 TIMP4 TMEM106A TMEM106B TNFAIP6 TNFRSF6B UBASH3B UGT1A6 ULK3 USP15 YWHAB
Column: 41588_2025_2355_MOESM4_ESM.xlsx-ST6-Unnamed_8

Genes (66): ACADM AMBP ANGPTL1 ANGPTL3 ANGPTL4 APOB APOH ARPC1B ASL BTNL9 C4BPA COLEC11 CPNE1 CRAT DLD DLK1 DPEP1 DPEP2 ENTPD1 EPHA2 F2 FCN3 FGB FGFR1 FOXO3 GAS6 GCKR GP6 GSTM1 HGFAC HHIP HP HRG IFIT3 IL1RN IL33R IL6R INHBB KNG1 LAG3 LILRA5 LILRB5 LY75 MSR1 NRXN3 PCOLCE2 PCSK1 PCSK9 PFKM PKLR PLTP PNLIPRP2 RSPO3 SAA4 SERPINA1 SERPINA5 SERPINF2 SHBG ST3GAL6 TIMD4 TIMP4 TMEM106B TNFAIP6 TNFRSF6B USP15 VTN
Column: 41588_2025_2355_MOESM4_ESM.xlsx-ST6-Unnamed_9

Genes (274): AARS1 ABCA1 ABCA6 ABCB1 ABCB11 ABCB8 ABCG8 ABO ACADVL ACOX1 ACOX2 ACSS1 ADAM15 ADCY5 ADH1B ADH4 AHR AKT1 ALDH1L1 ANGPTL1 ANGPTL3 ANGPTL4 ANGPTL8 ANKH ANKRA2 APOA1 APOA2 APOA5 APOB APOC1 APOC4 APOE APOH ARHGAP10 ARL15 BANP BCAT2 BNC2 BRCA2 CALCRL CCDC18 CCND2 CD300LG CDA CDKAL1 CEBPA CERS2 CETP CHMP1A CORO1C COX16 CPS1 CPT1A CSF1 CSNK1G3 CYP24A1 CYP26A1 CYP2W1 CYP7A1 DAB2 DACH1 DAGLB DBT DCDC1 DGAT2 DGKB DNAH10 DSTYK EBF1 ELOVL3 ERBB2 F12 FAM117B FAM227A FCGRT FCHO2 FGB FTO GADD45G GADL1 GALNT2 GATA4 GATM GCK GCKR GCSH GLIS3 GLS GLS2 GLUD1 GPAM GPER1 GPIHBP1 GRB10 GRB14 GSTA2 HAL HGFAC HHEX HMGCR HMGCS2 HNF1A HNF4A HOGA1 HORMAD2 HP HPN HSD17B13 HSPA4 IGFBP5 IKZF1 IL12RB1 IL38 INHBC INS INSIG1 INSIG2 INSR IRF1 IRS1 KCNK16 KLF14 KNG1 LARP4B LCAT LCT LDHA LDLR LDLRAP1 LIPC LIPG LMO1 LPA LPL LYPLAL1 MACF1 MADD MAFB MAP1A MARCHF8 MBOAT7 MC4R MED23 MFSD2A MLX MLXIP MLXIPL MOK MRTFA MTARC1 MTNR1B MTTP MYLIP NAT8 NDRG1 NFATC1 NOTCH1 NPC1L1 NR0B2 NR1H3 NRBF2 NRG4 NTAN1 NYNRIN ORM1 OXCT1 PAH PARP10 PCCB PCSK1 PCSK6 PCSK9 PDE3A PDHX PDPR PDXDC1 PEMT PFKFB2 PFKP PGM2L1 PGS1 PHGDH PIP5K1B PLA2G12A PLA2G6 PLCG1 PLCH2 PLCL1 PLTP PNLIPRP2 PNPLA3 PNPLA7 PON1 PPARG PPDPFL PPM1K PPP1R3B PRKAG3 PSPH PTPN12 RBM39 RBPJ RREB1 RSPO3 RUNX3 SCARB1 SCARB2 SCD SDC1 SERPINA1 SERPINF2 SFXN1 SGPP1 SH2B3 SHBG SLC16A10 SLC16A7 SLC1A4 SLC22A1 SLC22A14 SLC25A1 SLC25A29 SLC2A2 SLC2A4 SLC2A4RG SLC30A8 SLC34A1 SLC36A2 SLC38A4 SLC39A4 SLC39A8 SLC43A1 SLC47A1 SLC6A13 SLC7A2 SLC7A6 SLCO1B1 SMC4 SNX13 SNX5 SOAT2 SORT1 SP4 SPEG SPHK2 SPTLC3 SRPRB ST3GAL4 ST3GAL6 STC1 TAT TCEA3 TCF7L2 TGDS TIMD4 TM6SF2 TMED5 TMEM161A TNFRSF13B TRAF3 TRIB1 TRIM48 TRPS1 TTC39B UBASH3B UBE3B UMOD VEGFA VTN WSB1 YDJC ZNF142 ZNF329 ZNF875
Column: 41588_2025_2355_MOESM4_ESM.xlsx-ST6-Unnamed_10

Genes (215): ABCA1 ABCA6 ABCB1 ABCB11 ABCG8 ACADVL ACSS1 ADAM15 ADCY5 ADH1B ADH4 AHR AKT1 ALDH1L1 ANGPTL1 ANGPTL3 ANGPTL4 ANGPTL8 ANKH APOA1 APOA2 APOA5 APOB APOC1 APOC4 APOE APOH ARL15 BCAT2 BNC2 BRCA2 CALCRL CCND2 CD300LG CDKAL1 CETP CORO1C COX16 CPS1 CPT1A CSF1 CSNK1G3 CYP24A1 CYP26A1 CYP2W1 CYP7A1 DACH1 DAGLB DBT DGAT2 DGKB DNAH10 DSTYK EBF1 ELOVL3 ERBB2 F12 FAM117B FCGRT FCHO2 FGB FIZ1 FTO GADL1 GALNT2 GATA4 GATM GCK GCKR GCSH GLIS3 GLS2 GLUD1 GPAM GPER1 GPIHBP1 GRB14 GSTA2 HAL HGFAC HLX HMGCR HMGCS2 HNF1A HNF4A HOGA1 HORMAD2 HP HPN HSD17B13 IGFBP5 IL12RB1 INHBC INSIG1 INSIG2 INSR IRF1 KCNK16 KLF14 KNG1 KPNB1 LARP4B LCAT LCT LDHA LDLR LDLRAP1 LIPC LIPG LMO1 LPA LPL MADD MARCHF8 MBOAT7 MC4R MED23 MFSD2A MLXIP MLXIPL MOK MRTFA MTARC1 MTNR1B MTTP MYLIP NAT8 NDRG1 NFATC1 NOTCH1 NPC1L1 NR0B2 NR1H3 NRG4 NYNRIN ORM1 OXCT1 PAH PCCB PCSK1 PCSK6 PCSK9 PDE3A PEMT PFKFB2 PGM2L1 PGS1 PHGDH PINX1 PIP5K1B PLA2G12A PLTP PNLIPRP2 PNPLA3 PNPLA7 PON1 PPARG PPM1K PRKAG3 RBPJ RREB1 RSPO3 RUNX3 SCARB1 SCARB2 SDC1 SERPINA1 SERPINF2 SFXN1 SGPP1 SHBG SLC16A10 SLC16A7 SLC1A4 SLC22A1 SLC22A14 SLC25A29 SLC2A2 SLC2A4 SLC2A4RG SLC30A8 SLC34A1 SLC36A2 SLC38A4 SLC39A4 SLC39A8 SLC47A1 SLC6A13 SLC7A2 SLCO1B1 SMC4 SNX13 SOAT2 SORT1 SPEG SPHK2 SRPRB ST3GAL4 STC1 TAT TCEA3 TCF7L2 TGDS TIMD4 TM6SF2 TMEM161A TNFRSF13B TRPS1 TTC39B UMOD VEGFA VTN YDJC ZNF142 ZNF329
Column: 41588_2025_2355_MOESM4_ESM.xlsx-ST6-Unnamed_12

Genes (148): ABCA1 ABCA6 ABCC6 ABCG5 ACADM ACSS1 ACSS2 ACVR1C ADH1B AGPAT2 ALB ALDH1L1 ANGPTL3 ANGPTL4 ANGPTL8 ANKH APOA1 APOA5 APOB APOC3 APOE AQP9 ARG1 ASGR1 ASXL1 BCAT2 BCKDHA BCKDK CD36 CETP CGNL1 CHEK2 CLDN10 CLPX CP CPS1 CREB3L3 CYP2E1 DGAT2 DLD FAM234A FCGRT G6PC1 G6PC2 GATM GCGR GCK GCKR GCNT2 GCSH GFI1B GIGYF1 GLDC GLS2 GLTPD2 GLUD1 GLYCTK GPAT3 GRB7 HAL HMGCS2 HOGA1 HPD INSR INSRR IQGAP2 KLF1 LANCL1 LCAT LDHB LDLR LIPC LIPG LPA LPL LRP2 LY75 MAP3K15 MIA2 MYL1 NADK2 NDRG2 NIPSNAP2 NPC1L1 NR1H3 NTAN1 OGDH PAH PARPBP PC PCK1 PCK2 PCSK6 PCSK9 PDE3B PDK2 PDK3 PEX12 PFKFB1 PFKL PFKM PKD1 PKD2 PKLR PLA2G12A PLIN1 PLTP POR PPARG PYGM RIN2 RNF186 RORC RRBP1 SCAP SCARB1 SFXN1 SGK2 SH2B3 SLC13A5 SLC16A10 SLC22A2 SLC22A5 SLC22A7 SLC25A33 SLC25A34 SLC25A35 SLC2A4 SLC30A10 SLC30A8 SLC34A3 SLC35G1 SLC38A4 SLC43A1 SLC47A1 SLC6A19 SLC7A2 SLC7A9 SMAD6 SNX8 STAB1 TAT TBC1D2B TIMD4 TM6SF2 TNFRSF10B UCP3 ZPR1
Column: 41588_2025_2355_MOESM4_ESM.xlsx-ST8-Supplementary_Table_8_Summary_of_gene_burden_analysis_without_crude_and_with_pgs_adjustment_for_common_polygenic_scores_PGS; 41588_2025_2355_MOESM4_ESM.xlsx-ST8-Unnamed_1

Genes (105): ABCA1 ABCC10 ACSS1 ALB ALDH1A2 ALDH1L1 ANGPTL3 ANGPTL4 ANGPTL8 ANKH ANKS1B ANO4 APAF1 APOA1 APOA2 APOA4 APOA5 APOB APOC3 APOE ASGR1 ASGR2 ATMIN BACE1 BCKDHA BCKDK BCL9L C12orf42 CBL CCDC38 CDH1 CEP164 CETP CHPT1 CP CREB3L3 CTSA DBT DRAM1 DSCAML1 ELP5 FAM234A FSD1L FXYD2 GAN GCK GCSH GLDC GLS2 GNPTAB HAL HNF4A IGF1 IKBIP JAK2 KLF1 LANCL1 LCAT LDLR LIPC LIPG LPL MAP2 MARCHF9 MINDY2 MLXIPL MTTP MYBPC1 MYBPC3 NEURL4 NTN4 NUP37 NUP93 PAH PARPBP PCSK9 PFKFB2 PFKL PFKM PGM1 PKD1L2 PLEKHA4 PLIN1 PLTP SCARB1 SERPINA1 SIDT2 SLC12A3 SLC13A5 SLC2A4 SLC38A4 SLC43A1 SLC9A5 SNX21 SRSF2 STAB2 TANGO6 TAT TMPRSS13 TSNAXIP1 TXNRD1 UNC80 USP44 VEZT WWP2
Column: 41588_2025_2355_MOESM4_ESM.xlsx-ST9-Unnamed_16; 41588_2025_2355_MOESM4_ESM.xlsx-ST9-Unnamed_17

Genes (115): ABCA1 ABCA6 ABCC6 ABCG5 ACADM ACSS1 ACVR1C ADH1B AGPAT2 ALB ALDH1L1 ANGPTL3 ANGPTL4 ANGPTL8 ANKH APOA1 APOA2 APOA5 APOB APOC3 APOE AQP9 ARG1 ASGR1 BCAT2 CETP CP CPS1 CREB3L3 DBT DGAT2 DLD FCGRT GATM GCK GCKR GCNT2 GCSH GFI1B GLDC GLS2 GLUD1 GNPTAB GRB7 HAL HMGCS2 HOGA1 HPD INSR IQGAP2 JAK2 LCAT LDHB LDLR LIPC LIPG LPA LPL LRP2 LY75 MIA2 MLXIPL MTTP MYBPC3 NADK2 NDRG2 NPC1L1 NR1H3 NTAN1 NUP37 OGDH PAH PC PCK1 PCK2 PCSK6 PCSK9 PDE3B PDK2 PDK3 PFKFB1 PFKFB2 PFKL PFKM PKLR PLA2G12A PLTP POR PPARG PYGM SCARB1 SERPINA1 SFXN1 SGK2 SIDT2 SLC13A5 SLC16A10 SLC22A2 SLC22A5 SLC22A7 SLC2A4 SLC30A10 SLC30A8 SLC34A3 SLC38A4 SLC47A1 SLC7A2 SLC7A9 SLC9A5 SNX8 TAT TBC1D2B TIMD4 TM6SF2 UCP3
Column: 41588_2025_2355_MOESM4_ESM.xlsx-ST10-Supplementary_Table_10_Summary_of_identified_allelic_series

Genes (116): ABCA1 ABCA6 ABCC6 ABCG5 ACADM ACSS1 ACVR1C ADH1B AGPAT2 ALB ALDH1L1 ANGPTL3 ANGPTL4 ANGPTL8 ANKH APOA1 APOA2 APOA5 APOB APOC3 APOE AQP9 ARG1 ASGR1 BCAT2 CETP CP CPS1 CREB3L3 DBT DGAT2 DLD FCGRT GATM GCK GCKR GCNT2 GCSH GFI1B GLDC GLS2 GLUD1 GNPTAB GPAT3 GRB7 HAL HMGCS2 HOGA1 HPD INSR IQGAP2 JAK2 LCAT LDHB LDLR LIPC LIPG LPA LPL LRP2 LY75 MIA2 MLXIPL MTTP MYBPC3 NADK2 NDRG2 NPC1L1 NR1H3 NTAN1 NUP37 OGDH PAH PC PCK1 PCK2 PCSK6 PCSK9 PDE3B PDK2 PDK3 PFKFB1 PFKFB2 PFKL PFKM PKLR PLA2G12A PLTP POR PPARG PYGM SCARB1 SERPINA1 SFXN1 SGK2 SIDT2 SLC13A5 SLC16A10 SLC22A2 SLC22A5 SLC22A7 SLC2A4 SLC30A10 SLC30A8 SLC34A3 SLC38A4 SLC47A1 SLC7A2 SLC7A9 SLC9A5 SNX8 TAT TBC1D2B TIMD4 TM6SF2 UCP3
Column: 41588_2025_2355_MOESM4_ESM.xlsx-ST10-Unnamed_1

Genes (106): ABCA1 ABCC6 ABCG5 ACADM ADH1B AGPAT2 ALB ALDH1A2 ANGPTL3 ANKH APOA1 APOA5 APOB APOC3 APOE ARG1 ASXL1 BCAT2 BCKDHA BCKDK CBL CD36 CDH1 CEP164 CETP CHEK2 CLDN10 CLPX CP CPS1 CREB3L3 CTSA DBT DLD FXYD2 G6PC1 GAN GATM GCGR GCK GCNT2 GCSH GFI1B GLDC GLUD1 GLYCTK GNPTAB HAL HMGCS2 HNF4A HOGA1 HPD IGF1 INSR JAK2 KLF1 LCAT LDHB LDLR LIPC LPA LPL LRP2 MTTP MYBPC1 MYBPC3 MYL1 NADK2 NPC1L1 NUP37 NUP93 OGDH PAH PC PCK1 PCSK9 PDK3 PEX12 PFKM PGM1 PKD1 PKD2 PKLR PLIN1 POR PPARG PYGM RIN2 RORC SERPINA1 SH2B3 SLC12A3 SLC13A5 SLC22A5 SLC30A10 SLC30A8 SLC34A3 SLC6A19 SLC7A9 SMAD6 TAT TBC1D2B TNFRSF10B UCP3 UNC80 ZPR1
Column: 41588_2025_2355_MOESM4_ESM.xlsx-ST11-Unnamed_4; 41588_2025_2355_MOESM4_ESM.xlsx-ST11-Unnamed_5

Genes (15): ABCG5 APOB APOC3 ASXL1 CHEK2 GCK HNF4A JAK2 LDLR MYBPC3 PCSK9 PKD1 PKD2 SLC34A3 SMAD6
Column: 41588_2025_2355_MOESM4_ESM.xlsx-ST12-Supplementary_Table_12_Convergence_of_metabolic_and_disease_associations_at_reported_OMIM_genes

Genes (95): ABCA1 ABCG5 ABCG8 ADH1A ADH1B ALG14 ANGPTL4 ATP1B3 BAG3 BOD1 C1S CAND2 CDK18 CETP CHRAC1 CHRND CITED2 COBLL1 COL4A4 COPS4 COPS6 CREB5 CXCR2 DAGLB DNAJC12 DNM3 DPYD DPYS DUSP13B EGR2 EHBP1 ERC1 FAR1 FGF5 FRMPD1 GALNT2 GLP1R GNPAT GOLGB1 GPSM1 GRK5 GSR HBS1L HOXC4 JMJD1C KDELR2 KL KNG1 LIN54 LMNA MAP3K1 MAPK1 MC4R MGME1 MPDU1 MRAS NAV1 NDUFB9 NFU1 NOS3 NR3C1 PCIF1 PCSK1 PCSK9 PDE3A PHACTR1 PLTP PRKN PSMA5 REEP3 RFX4 RIC8B RIMBP3C RORC RPL31 RSPO3 SAMD4A SDF2L1 SERPINA1 SHISA4 SHROOM3 SLC1A4 SLC22A7 SMAD3 TCF7L2 TFAP2B TM6SF2 TMEM106B TRIM22 TUBD1 VEGFA VMP1 VPS33B ZFPM2 ZNF318
Column: 41588_2025_2355_MOESM4_ESM.xlsx-ST15-Unnamed_9

Genes (31): ADH1A ANGPTL4 BAG3 C1S CETP CITED2 COBLL1 COL4A4 CREB5 DAGLB DNM3 FGF5 GPSM1 MAP3K1 MC4R MGME1 MRAS NAV1 NDUFB9 PCSK9 PSMA5 RPL31 RSPO3 SDF2L1 SERPINA1 SHISA4 TCF7L2 TM6SF2 TMEM106B VEGFA VMP1
Column: 41588_2025_2355_MOESM4_ESM.xlsx-ST16-Unnamed_8

Paper: PMC12513840 (part 3 of 3)
